Paper: PMC10899424
Gene lists read by software from the paper's tables and supplementary files (Rummagene). Names were converted to human gene symbols, whatever the organism studied; row order is not kept.

Column: 13402_2023_853_MOESM2_ESM.pdf-0-Unnamed_6
Genes (6): PF4, PROM1, IRF8, MKI67, BANK1, NRIP1

Column: 13402_2023_853_MOESM2_ESM.pdf-0-Unnamed_14
Genes (6): LILRA4, AZU1, PCNA, CD19, GP9, CYTL1

Column: 13402_2023_853_MOESM2_ESM.pdf-0-Unnamed_23
Genes (6): KLRD1, ELANE, MZB1, MEIS1, CLEC4C, CD34

Column: 13402_2023_853_MOESM2_ESM.pdf-0-Unnamed_32
Genes (6): CTSG, JCHAIN, MS4A1, GATA2, EGFL7, PTPRS
